Paper: PMC7538919
Gene lists read by software from the paper's tables and supplementary files (Rummagene). Names were converted to human gene symbols, whatever the organism studied; row order is not kept.

Column: 41598_2020_73642_MOESM13_ESM.docx-0-Gene_symbol
Caption: Finally, we selected 29 genes (Supplemental Data **13**)  Supplementary Information 13
Genes (29): BCL2L1, CCND1, CCNE1, E2F3, EGFR, ERBB2, ERBB3, ERCC2, FBXW7, FGFR3, FRS2, GDI2, HRAS, MDM2, MDM4, MYC, NECTIN4, NFE2L2, PABPC1, PAIP1, PIK3CA, PPARG, PRKCI, RXRA, SOX4, TACC3, TERT, YWHAZ, ZNF703

Column: 41598_2020_73642_MOESM3_ESM.docx-0-Unnamed_0; 41598_2020_Article_73642.nxml--GENES; 41598_2020_73642_MOESM2_ESM.doc-0-GENES
Caption: versus pT1, 4 by grade (low versus high) and 5 by stage and grade (TACC**3**)  Supplementary Information 3
Genes (28): BCL2L1, CCND1, CCNE1, E2F3, EGFR, ERBB2, ERBB3, ERCC2, FBXW7, FGFR3, FRS2, GDI2, HRAS, MDM2, MDM4, MYC, NECTIN4, NFE2L2, PABPC1, PAIP1, PIK3CA, PPARG, PRKCI, RXRA, SOX4, TACC3, YWHAZ, ZNF703
